Gene lists read by software from the paper's tables and supplementary files (Rummagene). Names were converted to human gene symbols, whatever the organism studied; row order is not kept.

Genes (5): C2 C12orf57 C9 C6 C3
Column: fpls-08-00614.nxml--QTL_clusters
Caption: to participate in transcription and translation processes by the NCBI automatic prediction program (Table **6**)  ESTs and associated QTLs detected in hydroponic culture and fields trialsC2C3C6C8C9C10

Paper: PMC5402226
